Gene lists read by software from the paper's tables and supplementary files (Rummagene). Names were converted to human gene symbols, whatever the organism studied; row order is not kept.

Genes (188): ACTG2, ADA, ADAMTS18, AFF2, AK1, ALOX12, ANP32E, APOE, AREG, ARG2, ART4, ASL, ASS1, BATF2, BCAT1, BCL6, BDKRB1, BLNK, CAPN8, CCDC34, CCL2, CCNJL, CCR9, CD274, CD6, CD79A, CD79B, CD8A, CD8B, CDCA7, CDKN2C, CLCN4, CLGN, CLNK, COL4A3, CRCP, CTSD, CXCL10, CXCL9, CXCR4, CYP1A1, DCK, DPCD, DPEP1, DRAP1, DUT, E2F1, EAF2, EBF1, EFHD1, EHD3, ELL3, EPHA3, EPHX4, ERP29, FADS2, FADS3, FADS6, FASLG, FBN2, FCAMR, FCRL3, FCRLA, FGF13, GALNT16, GBP5, GP2, GPR132, GPR161, GPR171, GPR52, GPR55, GRAP, GRB14, GZMA, H1-2, H1-3, H1-4, H2AC14, H2BC11, H2BC15, H2BC18, HAVCR1, HDAC9, HIC1, HMCES, HMGB1, ICOS, IDO1, IGLL1, IL18R1, IL1A, IL33R, INPP4B, ITK, KCNN3, KIF12, KLHL3, KLRD1, KLRK1, LCP2, LIG1, LIX1, LMO2, LYPLAL1, LZTS1, MBOAT2, MCM6, MDGA1, MEF2B, MFAP4, MMP28, MS4A1, MUTYH, MYBL1, NAPSA, NEIL1, NEIL3, NME8, NPM3, NQO1, NRG1, NSG2, NUSAP1, PALMD, PARP1, PCNA, PENK, PKIG, PLEKHD1, PMP22, POLD4, POU2AF1, POU2F2, PPP1R1A, PPP2R2C, PTGS2, PTPN22, PTTG1, PXYLP1, RAB4A, RAPGEF5, RASGRP3, RECK, RFC2, RGS13, RMI2, RNASEH2A, RNF144A, RPL36, RTN1, S1PR2, SAMHD1, SCG5, SCRN1, SGTB, SHISAL1, SIDT1, SIGLEC10, SLC14A1, SLC19A3, SLC7A10, SLC9A3, SLC9B2, SPAG5, SPIB, STBD1, STMN1, STRA6, STX7, SWAP70, TCEA1, THEMIS, TIFA, TIMD4, TMSB4X, TNFSF10, TPM2, TPPP3, TRAPPC1, TRMT112, TSPAN1, UBD, UNC5C, UNG, VPREB3, WARS1, WDR76
Column: 41598_2017_6737_MOESM2_ESM.xlsx-Sheet2-Unnamed_9
Caption: DE genes ranged from 8.9 for APOB in the distal colon to −7.9 for CP**S1**  Supplementary Table S1

Genes (40): ADIRF, AOC1, AOC3, B9D2, C1QTNF3, CAV2, CAVIN1, CCDC69, CST3, DDAH2, DMPK, DUSP1, F13A1, FAP, FXYD1, GABBR2, GHR, HYOU1, IGFBP6, ITIH5, LGALS1, LRRC17, MCAM, MFAP5, MYOC, NAT14, NUS1, PCOLCE2, PDLIM4, PI16, RRAD, RRAS, SLC7A11, SPP1, THBS3, THRSP, TICRR, TNFAIP6, TPPP3, VEGFD
Column: 41598_2017_6737_MOESM2_ESM.xlsx-Sheet2-Unnamed_13
Caption: DE genes ranged from 8.9 for APOB in the distal colon to −7.9 for CP**S1**  Supplementary Table S1

Genes (16): ANPEP, ANXA13, APOA1, CACNA1H, CPS1, CUBN, MGAM, MME, NACC2, RDH16, S100G, SLC15A1, TENM2, TM4SF20, TM4SF4, ZBTB16
Column: 41598_2017_6737_MOESM2_ESM.xlsx-Sheet2-Unnamed_17
Caption: DE genes ranged from 8.9 for APOB in the distal colon to −7.9 for CP**S1**  Supplementary Table S1

Genes (17): ACVR1C, ANGPTL4, ANXA13, APOA1, APOB, CD36, CIDEC, CUBN, GHR, GP2, GPAM, MME, NTRK2, PDK4, PLIN1, S100G, TM4SF4
Column: 41598_2017_6737_MOESM2_ESM.xlsx-Sheet2-Unnamed_21
Caption: DE genes ranged from 8.9 for APOB in the distal colon to −7.9 for CP**S1**  Supplementary Table S1

Genes (7): APOA1, BATF2, BLNK, EBF1, IL18R1, ITK, THEMIS
Column: 41598_2017_Article_6737.nxml--Gene
Caption: total, 1,575 SNPs were identified based on RNA-Seq dataset of these DE genes, and 1,**4**  SNPs which showed association with super-shedding phenomenaAPOA1BATF2BLNKIL18R1ITKTHEMISEBF1

Paper: PMC5550497
